Paper: PMC9910435
Source: Rummagene, which extracts columns of genes from supplementary tables. Genes are given as human symbols even where the study used another organism, and not in the table's order.

Column: pnas.202211832.pdf-7-Unnamed_2
Genes (7): TNFRSF12A, SLC26A1, KRT18, CDKN1A, GADD45B, CLU, ATF3
